Paper: PMC12936118
Source: Rummagene, which extracts columns of genes from supplementary tables. Genes are given as human symbols even where the study used another organism, and not in the table's order.

Column: 41467_2026_68760_MOESM6_ESM.xlsx-Fig_2-Unnamed_1
Genes (16): ACTN2, EOMES, GATA4, MESP1, MIXL1, MYH6, MYH7, MYL2, MYL7, MYOCD, NKX2-5, PDGFRA, TBXT, TNNI1, TNNI3, TNNT2
